Paper: PMC11674874
Gene lists read by software from the paper's tables and supplementary files (Rummagene). Names were converted to human gene symbols, whatever the organism studied; row order is not kept.

Column: cancers-16-04256.nxml-Table_2-Symbol
Genes (8): RPL39, SMYD2, BUD31, C5orf46, TRIP4, TFB2M, H3C8, KRCC1

Column: cancers-16-04256.nxml-Table_3-Symbol
Genes (19): RNF39, CRACD, ST3GAL5, ADAMTS8, ADCY9, ARHGEF4, SORBS1, DLG5, PRX, F10, SLC25A42, CASKIN2, ASPNAT, PC, ZBED3, CNKSR3, CNNM2, GRIK5, ATOH8
